Paper: PMC8518180 (part 4 of 4)
Gene lists read by software from the paper's tables and supplementary files (Rummagene). Names were converted to human gene symbols, whatever the organism studied; row order is not kept.

Column: 13059_2021_2508_MOESM7_ESM.xlsx-transcriptionally_repressed-gene_name
Caption: vitro monocytic differentiation system (Fig. 5e, Additional file 1: Figure S5b and Additional file **7**)  Additional file 7: Table S6 QKI5 transcriptionally regulated genes
Genes (230): NAALADL2, SLAIN1, GABPA, PIGB, PHF10, ABHD17B, IFT80, CCDC66, HMMR, LMO7, THSD7A, RHOBTB1, KIF20B, COIL, OSBPL1A, CSGALNACT1, FAM13B, ARHGAP11B, DAB2IP, ZNF439, PLB1, UNC5C, MVB12B, DNAH8, METTL14, ESYT3, CPVL, WDFY2, NHSL2, PLSCR4, PARP8, SYNPO2, ZNF429, SENP7, NINL, PBX1, FAM107B, PRLR, SLC2A9, PARVG, NUDT7, SAMD13, DGKG, AFF3, THBS4, DSC2, PRKCQ, CLYBL, SLC27A2, GMCL1, VPS13A, FLRT1, PTPRU, AIG1, SDK1, GOLM2, CNTN1, POLG2, CHN2, NNT, EEF1AKMT1, PGR, PRDM5, PLA2R1, CGREF1, LZTFL1, GBE1, RPL36AL, GLRB, SGO2, CNFN, SPEF2, PDE7A, PRDM6, CACNA2D3, NKX2-4, BUB1, EBF3, CCDC14, STPG1, CEP70, HIBADH, TPD52, ATP2B4, ADGRG6, VAMP8, GSE1, FILIP1L, EMB, FLT3, TADA1, KIF17, PCID2, COL4A5, DLGAP5, CEP43, ZMYM3, TRIQK, PDGFD, CSMD3, EPHB1, RAB37, MEST, LY75, NEIL3, ZBTB44, WDR49, RAB11FIP2, CAV1, MARCHF3, GTSF1, AP1S3, KANSL1L, SCML2, BANK1, HNF4G, GPA33, ZNF248, RAB27A, TET1, ARHGEF6, DACH1, KIF18A, ARHGAP15, PEX7, MS4A2, PRRG4, KCND2, ANK1, ABHD18, ROS1, AKR1B1, TEC, KIZ, CENPF, CEP44, MAP2K6, UBE2Q2, ATL3, PTPRN2, GLCCI1, ATP5PF, IFTAP, ATPSCKMT, KCNQ5, ACAT1, ZMYM1, UNC80, ADGRA3, DRC10, HPS4, C5, SNX24, LCLAT1, OTULINL, SCAI, ITPR1, ZNF521, SLC16A14, TTBK2, UBP1, C18orf54, KIT, RCAN3, CGGBP1, BAZ2B, EHHADH, NUSAP1, RNF207, DMRT1, ZNF117, DDAH1, UBTD2, HOXA11, SEMA4D, DNAI3, PTPN22, SEL1L3, LSS, NCALD, ZNF273, KATNA1, FSTL1, CLSTN2, FAM216A, STXBP5L, SRGAP3, KLF12, SMC4, NECAB1, NRG4, ANKRD55, JCAD, STAU2, TBC1D5, LYPD6, BCAP29, SRSF5, DMAC2L, PLCG2, CNTRL, NCAM2, DYNC2H1, SLC6A11, ICA1, DRC8, WDR70, NKD2, DEPTOR, TCFL5, SERINC2, ABLIM2, PLAC8, CLMB, LRRC17, CEP152, FCHSD2, PIGK, MS4A4A, WDFY1, SPN, MSRB3, TMEM116, AASS, TRHDE, ZNF675, LIN7A, CSPP1, RTKN2, UBE2E3

Column: 13059_2021_2508_MOESM7_ESM.xlsx-transcriptionally_repressed-gene_id
Caption: vitro monocytic differentiation system (Fig. 5e, Additional file 1: Figure S5b and Additional file **7**)  Additional file 7: Table S6 QKI5 transcriptionally regulated genes
Genes (228): NNT, PGR, DRC8, ARHGAP15, IFTAP, KIF18A, FSTL1, PRKCQ, WDFY2, PLCG2, BUB1, ARHGEF6, CPVL, SEMA4D, NCAM2, RTKN2, BAZ2B, LIN7A, HNF4G, ABHD18, HPS4, SLC6A11, CACNA2D3, FLRT1, UNC5C, SYNPO2, TRHDE, PRDM6, GPA33, FILIP1L, FAM216A, NECAB1, THSD7A, SLC2A9, DLGAP5, TRIQK, PRLR, PTPN22, AIG1, CNTN1, GTSF1, ADGRA3, STPG1, UBTD2, NUDT7, EPHB1, WDFY1, BANK1, SENP7, KIF20B, LYPD6, KIT, BCAP29, CENPF, SLC27A2, DMAC2L, ZNF439, WDR70, GLRB, STXBP5L, MS4A4A, ESYT3, CSGALNACT1, PBX1, JCAD, ITPR1, ABLIM2, RAB11FIP2, SPEF2, NHSL2, GSE1, SAMD13, DAB2IP, OTULINL, KCND2, ATP2B4, LCLAT1, GLCCI1, FCHSD2, PIGK, CEP44, LMO7, TPD52, LZTFL1, CCDC66, CAV1, ATL3, MVB12B, AP1S3, RNF207, DACH1, GABPA, TADA1, ZNF248, FAM13B, COIL, KCNQ5, ZNF273, DNAH8, PARP8, ABHD17B, COL4A5, TBC1D5, CSMD3, LY75, SRGAP3, DSC2, CEP70, DDAH1, MEST, VAMP8, NAALADL2, ZBTB44, HMMR, AASS, OSBPL1A, ZMYM3, PHF10, SLAIN1, RAB37, METTL14, NEIL3, PIGB, UBE2E3, PTPRU, LRRC17, RHOBTB1, SEL1L3, CEP43, VPS13A, ZNF429, KLF12, SRSF5, PRDM5, SERINC2, PDE7A, NRG4, RAB27A, CGREF1, PCID2, NINL, PTPRN2, ACAT1, ADGRG6, CEP152, CLMB, PDGFD, LSS, MSRB3, CNFN, PRRG4, SMC4, STAU2, UBE2Q2, ZMYM1, PEX7, FAM107B, ATP5PF, DEPTOR, UBP1, POLG2, KANSL1L, NKD2, TET1, DYNC2H1, CSPP1, CCDC14, KIF17, PALS2, PLA2R1, GOLM2, HIBADH, ROS1, FLT3, PARVG, TEC, SDK1, SNX24, EMB, NKX2-4, DNAI3, AFF3, ZNF675, SLC16A14, KIZ, NCALD, TMEM116, CLYBL, C5, DMRT1, CNTRL, CGGBP1, AKR1B1, DGKG, MS4A2, SCML2, EBF3, ANKRD55, HOXA11, CLSTN2, SCAI, C18orf54, TCFL5, MARCHF3, KATNA1, GMCL1, ANK1, EEF1AKMT1, ATPSCKMT, DRC10, PLB1, WDR49, NUSAP1, RCAN3, PLSCR4, EHHADH, TTBK2, RPL36AL, SGO2, IFT80, PLAC8, GBE1, THBS4, UNC80, ICA1, ZNF521, SPN, MAP2K6

Column: 13059_2021_2508_MOESM4_ESM.xlsx-protein_classification-gene_name
Caption: THP-1 (acute monocytic leukemia), as well as HEK293T cells (human embryonic kidney expressing mutated SV**4**)  Additional file 4: Table S3 Characteristics of common CPE enriched protein in 3 cell lines (THP-1, K562, 293T)
Genes (388): RAB35, RFC3, ADAR, H4C4, ARID1A, PTPN1, CELF1, PQBP1, GALNT2, NDUFA9, RCC2, AHCTF1, H4C11, CREB1, CHCHD3, PTBP1, MBOAT7, HADHB, FUBP3, MPG, RBMX, RHOT2, NUP210, HACD3, NUP62, UBQLN4, CHD3, H4C3, YME1L1, PDHX, GNAI3, SLC16A1, LEMD2, RUVBL2, STOML2, CPSF1, RIF1, TOMM70, RBM14, SLC25A4, MRPL17, NSMCE3, SEPHS1, GNB1, MRPL39, GTF3C5, SPCS2, RBM27, CCDC51, EZH2, POGZ, HNRNPA2B1, EP400, NUP155, SAFB2, SLC25A5, PGRMC2, MED23, SMC6, PPP1R10, SMARCC2, FUBP1, VDAC1, TMEM43, HNRNPL, TOMM22, TOP1, B3GAT3, SLC25A6, RBBP4, H4C8, QKI, DPF2, SLC25A1, RAD21, TMEM33, RPRD1B, ATP1A1, TM9SF3, TIMM29, ABCB10, CHAF1B, SMARCB1, MAGT1, ELAVL1, NUP35, STAG2, SAFB, CMAS, GHITM, OXA1L, SYMPK, RBBP7, MCM5, DHCR7, SLC1A5, BCS1L, CSTF3, DSP, HNRNPC, ANAPC7, PTBP3, HNRNPH1, ATP2A2, SNW1, UBAC2, HCFC1, FAF2, POLR2C, ATP5F1B, MED14, RNF2, RAB1B, DAP3, MRPL40, NDUFB4, TERF2IP, MRPL28, ARID2, RBM22, ATP5PB, CIZ1, CHAMP1, TECR, GNAI2, NUDT21, H2AZ1, TMPO, GLG1, ORC2, SAMM50, RAB8A, NUP42, MRPL12, TOMM40, HNRNPUL2, ZC3H11A, CCDC86, NDUFS2, MRPS34, SMARCC1, MORC3, SUN2, DNMT1, MTA2, CSTF1, ATP1B3, ZMPSTE24, SCAF4, MT-ND5, FIP1L1, POLDIP2, MSH2, ATAD3B, MRPS7, GNB2, ZNF638, ORC3, SUPV3L1, NCOA5, HK1, H4C6, DHX9, MATR3, DNAJC11, MAVS, RFX1, DHODH, SARNP, NUMA1, LIG3, UHRF1, ATP5F1A, PGAM5, TAF10, DLST, MRPL13, TAF6, H4C15, HNRNPH3, RCC1, ATP5PD, TAF4, TMEM209, RBM8A, RMDN3, VDAC3, GTF3C4, KHDRBS1, GTF3C3, LETM1, TMCO1, GNAS, WDR33, HDAC2, TOP2B, WAPL, LMNB2, SPEN, SETD1A, RAN, RPRD1A, RBM26, LMNB1, MT-CO2, TIMM50, NUP43, KHSRP, ADNP, OGDH, ALYREF, NDUFS1, RBBP5, MTCH2, HNRNPM, EMC1, AKAP1, NNT, PIGS, COX4I1, MTCH1, TARDBP, WAC, PHB2, SFPQ, NDC1, RAB2A, LYN, TMEM165, STXBP3, SLC25A10, HNRNPR, TOP2A, NDUFV2, DDRGK1, FASTKD4, SLC38A2, ABCC4, RPRD2, KDM1A, BOD1L1, CHD1L, BSG, RCOR1, TOX4, MRPL44, ACTL6A, PHB1, HNRNPA3, NDUFB8, MCM3, LMAN2, ACAD9, MTIF2, PGRMC1, MRPL15, SMC3, LRWD1, CSTF2T, DDX5, GPD2, ILF3, H4C5, H2AC12, GATAD2B, SMPD4, TIAL1, SUPT5H, MFAP1, RAB10, PARP1, CDS2, H4C13, CPSF2, MSH6, CGGBP1, RFC2, MRPS35, MRE11, TM9SF2, SIN3A, MCU, GTF3C1, SON, MRPS9, LBR, LMAN1, SMARCE1, CHD8, SFXN1, PTCD3, HBB, PABPN1, ATP5MF, HM13, RAB6A, SOAT1, UQCRC1, MRPS31, NUP188, KIF2C, SLC25A11, OGT, DDX17, HDAC1, RBM4, MDC1, OCIAD1, ZNF687, CANX, SLC25A12, ATP13A1, MED16, RAE1, ZMYM3, HNRNPH2, TRIM28, PDHA1, MRPL22, MRPL11, USP48, SMARCA4, H4C12, HMG20A, SLC25A3, RAP1B, MRPL38, SUPT6H, GNA13, H4C16, SDHB, PDS5B, RAD50, CUX1, SMCHD1, SLC25A24, SMC1A, STT3B, SMARCD1, ECSIT, IMMT, PDS5A, IKBIP, UQCRC2, LMNA, SP1, RBMXL1, DYNC1I2, CSTF2, CPSF7, H1-10, PDHB, SSR4, LEMD3, GTF2I, TMX2, AAAS, CHTOP, POLDIP3, GPHRB, KIF4A, GNA11, MRPL16, SLC2A1, ZNF326, AFG3L2, GATAD2A, H4C1, H4C2, MRPL37, RFC4, DDX28, RING1, H4C9, MED24, POR, MLEC, NUP54, ANAPC1, ATP5PO, PSIP1, MACROH2A1, H4C14, TFCP2, STT3A, CHTF8, SMARCA2, SEC22B

Column: 13059_2021_2508_MOESM4_ESM.xlsx-common_Che-RBPs_domain-The_RBPs_domain_in_top_10_GO_term
Genes (25): RBM22, KHDRBS1, HNRNPA2B1, ZC3H11A, QKI, HNRNPH1, NUDT21, PTBP3, DHX9, KHSRP, SAFB2, RBM27, RBM8A, NUP42, RBMX, ALYREF, CELF1, RBM26, SAFB, HNRNPL, PTBP1, POLDIP3, SUPT6H, RBM4, PABPN1
